Source: Rummagene, which extracts columns of genes from supplementary tables. Genes are given as human symbols even where the study used another organism, and not in the table's order.

Genes (11): TAS2R40, TAS2R38, WEE2, TAS2R41, MGAM, TAS2R39, TAS2R3, SSBP1, TAS2R60, TAS2R4, TAS2R5
Column: v1.xml-Table_1-Associated_Gene

Paper: PMC2938875
